Paper: PMC4077278
Gene lists read by software from the paper's tables and supplementary files (Rummagene). Names were converted to human gene symbols, whatever the organism studied; row order is not kept.

Column: v1.xml-Table_2-Gene
Genes (8): APOB, CETP, FADS1, FADS2, GCKR, LILRA3, LIPC, ZPR1
